Source: Rummagene, which extracts columns of genes from supplementary tables. Genes are given as human symbols even where the study used another organism, and not in the table's order.

Genes (15): BCL6 BRAF CSF1R CTNNB1 DICER1 FANCA FANCE MAP2K2 MAP3K1 NF1 NF2 PA2G4 PMS2 TBXT TSHR
Column: 41598_2021_Article_87094.nxml--Variant
Caption: genetic alterations in cfDNA were investigated both at initial diagnosis and at death in **4**  The list of gene alterations detected both in cfDNA at diagnosis and in newly metastasized tumor (not detected in primary tumor)CTNNB1SNPIL6STDELMNPMTORALK

Paper: PMC8052353
